Paper: PMC4996651 (part 4 of 4)
Gene lists read by software from the paper's tables and supplementary files (Rummagene). Names were converted to human gene symbols, whatever the organism studied; row order is not kept.

Column: elife-15657-supp1.xlsx-1G-Gene
Genes (551): LEF1 ALX4 ZNF75D WDHD1 FOXF2 ZNF707 ZSCAN10 KLF15 TOX3 FOXF1 ZNF280C ZNF804A ZNF483 HOXB2 HAND1 ZBTB26 KLF5 MEOX2 HLTF HOXC6 MKX MLXIPL PRDM16 GRHL3 OTX2 HSF1 TFAP2D ZNF710 ZNF696 TSHZ3 HOXD1 SOX18 PAX3 OLIG3 NHLH2 BNC2 DLX6 ATF5 ZNF26 LHX2 RAX GRHL1 FOXL1 HOXD8 TUT4 ZNF480 ZNF536 ELF5 ETS2 DACH2 POU4F2 ZNF600 HOXA10 ZNF763 L3MBTL4 SOX10 NKX3-2 DNMT1 VSX2 NFKB2 FLI1 HOXD10 ZNF443 FOXJ1 EBF3 FOSL2 SMARCC1 WT1 SRF OSR1 ZNF467 EZH2 TFAP4 ZNF57 ZNF569 HOXB4 ZNF567 ZSCAN20 HNF4A BHLHE40 ZC3H18 EVX1 NEUROD6 SOX17 ZNF814 GPRASP3 POU5F1 HOXD12 MYB RORC ZNF695 SMAD1 HHEX TOX2 RORB DNMT3A IKZF1 EBF1 ZNF385C HOXA11 HMX1 ZBTB16 PAX7 IRX1 ISX MLLT11 SIX2 SIX1 EGR2 RUNX2 ZNF10 HLF POU5F1B SIM1 POU2F2 ZFPM2 AHR ZNF706 TBX4 TWIST2 SKOR1 ZFP28 NKX6-1 JAZF1 FOXD2 DMRT1 ZNF573 ZNF821 EVX2 ZNF557 GABPB1 ETV1 PGR CEBPB TCF12 CREBL2 FOXN4 GLIS1 AHCTF1 HAND2 ZFP57 MEF2C CSRP3 FOXC2 ZNF490 HES6 ZNF497 ZNF239 SIX4 ZNF540 SP140L TCF7L2 ZNF416 ZNF525 IRX4 POU3F4 ZSCAN12 PHTF1 VSX1 PITX3 TCF21 NR4A3 HNF1B ST18 SP6 ZBED3 OLIG2 ZNF117 MTA2 MYT1 SNAI2 RELB GATA4 HOXC9 GATA5 ZNF572 PURG PPARG GCM2 DMRT2 ZNF300 ZNF175 FOXK2 ZBTB34 HOXA13 HOXB9 RFX1 ZNF543 KDM5D NR1H4 ZNF764 SHOX2 GBX1 HOXA6 FOXQ1 ID3 ZNF772 ZNF154 SP7 HOXA9 FOXP1 ZIC4 POU3F2 CBFB ZBTB7C TFDP2 DBX1 KLF6 GLI2 SFPQ HOXC10 HES3 NR2F1 TBX3 ZBED2 MITF ZBTB47 POU3F3 E2F6 FEZF2 PRDM6 GSC MBD4 ZNF385A ZNF44 TSC22D3 FOXI3 DLX3 SMAD5 BARHL2 KLF9 ZNF570 TRPS1 ZFP36L1 PROX1 ARID2 SIX3 TAX1BP1 HOXD13 ZHX2 ZNF700 TBX20 JDP2 ZNF324 ZNF511 NKX2-5 PCBP3 ZNF724 LHX1 NR2E1 LHX6 TCF24 ZBED1 DMRTA1 LMX1A NEUROD4 TBX18 LMX1B PRDM14 ZC3H7B SOX11 ZNF14 FOXS1 BARX2 HOXC11 ID4 IRX6 EMX2 HOXC5 NR3C2 TADA2B CREB5 HNF1A HOXD9 NKX6-3 NPAS3 MSC DLX4 SCRT2 ALX1 ZFP91 UNCX ELK3 ZHX3 TCF23 HLX GATA3 PRDM13 TBX15 ARID5A NKX6-2 TFEC NONO ZNF750 MECOM NEUROG2 GATA2 RFX4 OTX1 HOXB7 ZFP64 ZNF541 TAX1BP3 TSC22D2 NKX2-3 IRX5 HOXB5 ZNF782 SALL1 NR5A2 ZNF816 SMAD6 ZFPM1 SEBOX ZNF200 RORA SOX5 SOX12 SOX4 ZNF165 MYF6 SPIB PHF19 TGIF2 ZFHX4 MSX1 PHOX2B ZNF84 EMX1 MEIS2 PITX1 POU6F2 THRB TCF15 PKNOX1 TEAD4 MSX2 ESR2 DLX1 LHX4 DNAJC1 LYAR TWIST1 ASH2L MEF2D NFATC2 NFE2L1 ZNF449 MBNL3 TFB2M RFX2 PAX8 ZNF18 KLF4 ZBTB5 IFI16 SALL4 SP9 SCRT1 DRGX HOXA7 ZFP69B LHX5 FOXO4 TP73 PRRX1 DLX5 TBX5 FOXA3 ASCL2 ZNF22 ZNF180 GLI3 LHX9 SREBF2 CREM ZNF652 CUX1 LRRFIP1 EBF2 TBX2 MAFB ZKSCAN3 RUNX1 NFATC3 GRHL2 LHX8 ZBTB46 ZSCAN16 POU6F1 FOXG1 KAT6B ZNF143 SOX6 PAWR ZNF281 TP63 OSR2 YEATS2 FUBP1 WIZ SNAI1 NKX3-1 STAT4 STAT5A BARX1 NFX1 FOXE1 ZNF398 TEAD2 NR5A1 OVOL1 MEOX1 PHOX2A FOXH1 BHLHE22 CASZ1 TCF3 CDC5L MYOG ZNF813 ZNF225 ZIC1 SOX9 TFCP2L1 CREB3L3 ZEB2 CTCF RXRG FOXA2 ZNF425 TBX22 ETS1 ZNF697 MYOD1 NFAT5 HEY1 DR1 SOX7 SOHLH2 SP3 E2F7 CIC ZNF641 VAX2 PRRX2 RARG IRX3 PRDM15 BNC1 NHLH1 ONECUT3 PRDM5 HOXC8 HOXB6 SOX1 PLAGL1 HNF4G SPDEF PAX9 TFCP2 ZBTB35 IRX2 SOX21 ETV4 DPF1 POU4F1 ZNF444 PAX6 ZNF354B MIS18BP1 RFX6 SMARCAD1 HMGA2 MAFK DPF3 ZNF589 AFF3 UBP1 ATOH7 SIM2 ELK1 ERG NR1D2 BCL6B FOXL2 ZNF275 ZNF521 CSRP2 PRDM1 FOXD1 DLX2 STAT1 NEUROG1 ARX NFXL1 ZNF345 TFAP2C MEF2A ETV5 DMBX1 NFYA ZSCAN9 ISL2 PRDM8 PAX2 ZNF280B ZC3H13 ZFX NFATC1 HOXD11 ZNF283 ZZZ3 ZNF793 HES4 ALX3 SIX6 VDR TCF4 ISL1 ELF3 NR0B2 ZNF101 MATR3 HOXD4 MAEL PCBP4 HEY2 PEG3 MYF5 BHLHE41 STAT5B BBX ZNF385D CEBPD ZNF184 SREBF1 NR6A1 ZEB1 VENTX NKX2-1 ZSCAN23 NR0B1 FOXA1 NFIX SATB2 ESRRG GSX2 TBX1 PAX1 EHF

Column: elife-15657-supp1.xlsx-1H-Known_causative_gene_OMIM_hyperlink
Genes (48): PAX3 MEF2C HOXD9 NKX2-5 SIX3 HMX1 PRDM16 OTX2 TBX5 SALL1 LMX1B IRX5 GLI3 PITX1 MEF2A MEOX1 ZFP57 WT1 ALX1 MSX2 SATB2 SIX6 ZEB2 FOXC2 TWIST1 NR0B1 NKX2-1 TCF4 HNF1A HNF1B GRHL3 PAX1 ZBTB16 RFX6 ALX3 DLX5 HNF4A SOX9 GATA3 TBX4 ALX4 RUNX2 HOXD10 FOXL2 PAX6 TBX22 ATOH7 TP63

Column: elife-15657-supp1.xlsx-1H-All_transcription_factor_s
Genes (40): RUNX2 HNF1A NEUROG1 DLX5 GATA3 WT1 PITX1 TP63 ZBTB16 SALL1 MAFK TBX5 RFX6 HNF4A SATB2 MEF2C TWIST1 PRDM16 ZFP57 HMX1 ZFHX4 ALX1 SIX3 NKX2-5 PAX1 ATOH7 SOX9 NR0B1 ALX4 TBX4 ALX3 LMX1B MITF MSX2 PAX3 MEF2A TCF4 GLI3 ZEB2 PAX6

Column: elife-15657-supp1.xlsx-1I-Unnamed_23
Genes (2435): TNFRSF13C TOR1B DFFA EPHB1 ATXN3 QRSL1 DRD1 L3MBTL1 TSTD3P PLSCR1 USP12 FRG1 SHCBP1L CFAP210 SON TACO1 TAF7 ARRB2 ZNF451 KRT19 SGCG NRXN3 TRIM37 TMPPE NLGN3 NQO2 PREX1 PMFBP1 COL1A2 C10orf143 ATG10 IDI2 HEMK1 TLR5 TSNARE1 C1orf21 LRP2 ADAMTS16 TIPRL GUCY2D EN2 PGBD1 PTGFRN CABP2 RXFP4 PPIAL4A IGFBPL1 HTR1B PSMC3IP SIL1 EID2 BHLHA15 SEMA3D CDIP1 CASQ1 RABGEF1 IFNL2 AGPAT2 FGD2 TNNI1 ADORA2B HAUS7 PDE11A CELF5 CRYGN DCAF12L2 MAFB PEX16 TPD52L2 FERD3L RHBDL3 MINDY3 ARHGAP45 GABRG2 ABCA4 FBRSL1 CCDC28B LURAP1L RNF208 C11orf24 HOXD13 BHLHE23 CFAP45 PDIK1L RNF113A BRINP2 SCGB3A1 CXXC5 RAP1GAP PCDH1 PIWIL1 DUSP9 C19orf73 ENOX2 KLF8 PEX3 C12orf75 CMTM5 APH1B PRDM15 FOXP1 GRB14 STK32C ZBED5 VAMP8 ESPNL ZNF516 RNF17 BPTF NHLRC1 NECAP2 KIF20B SMIM45 OR1F1 NUTM2B NCBP2AS2 LAMC3 PEX12 PRSS33 HS6ST2 EVI2B KLF10 BTN2A1 SLC29A3 PMPCA TFAP2C GNAT2 CFI FFAR1 EXTL1 SMIM43 AGPAT3 TIMM23 H2BC12 RBKS YAE1 FABP2 PBDC1 SGCE KLHL30 VCX3B COL12A1 GPCPD1 TMEM33 SORCS1 LCP1 SNX13 TMEM52B MMD2 CATSPERB SYT12 INHBB S1PR3 CCDC50 A4GALT NOX3 ANKDD1B PDX1 CLRN2 TNKS2 ZNF169 MEOX2 GPR119 ARK2N ZNF736 CSRP2 SSR1 TMPRSS5 ESYT3 CPT1A PLEKHS1 RPP38 INA OR2L13 SLC26A9 BNIP3 BCAN RNF133 ARHGAP24 CACNA1E RAD9A SPIN4 ICAM3 NDUFB6 ZNF93 MRPL53 EFNB1 GJA3 RNF6 GJC1 VSTM2L PTDSS2 CFAP46 AOPEP ZNF248 RAB20 MTNR1A CREG2 MSMB SPOCK3 KAT6B ITPRIP SLC44A1 NKX3-2 GK SMIM35 CCR7 CCNH DRC11 PPP1R3D MEIS1 ECEL1 OTUD6A ZNF670 SMAD6 SYT10 FHOD3 APC2 RASSF10 VDR SLC25A15 ZNF563 ARSB MFF MYPN VCF2 TWSG1 CSPG4 ADAMTS19 NAALAD2 RANBP3L CYSLTR2 SLC13A1 ISOC1 SLC22A4 LGI2 CNDP2 BCL11B SMIM22 TPSB2 DRC8 FCHSD2 BMP3 CPT2 HS6ST1 FASTKD4 MTG2 CHMP1A CCDC9B ADCYAP1R1 ADAM19 SEPTIN11 RESF1 SLC9A6 CYP27A1 MCUR1 FAM89B TXNRD2 CAMK2B ALK NDN TTC39B TCF7L2 NFE2L3 ABI3BP SPRR2B FOLH1 VWF C1R PRKCQ LMO2 KCNH7 GALNTL6 HCCS ARPP21 EMILIN1 ENDOD1 ZDHHC6 MGAT4A BRF2 SNUPN HTATSF1 OVOL1 HK1 ZNF101 TCEAL5 NMI SPP2 NRG3 DKK3 FAM86B1 PAMR1 DPY30 OTUD1 IL6R TMEM212 DHX34 NTF3 ST8SIA4 GOT1L1 RGS7 MEF2B HDAC10 SUMO1 GNG2 GNG5 P2RY4 KIRREL2 OR2C3 HTR1E RAB3GAP2 TENT5C FAM13C DLX2 METTL24 MRFAP1L1 PTRHD1 HMGA2 L1TD1 ZDHHC20 THNSL1 CD6 GRID1 DUSP4 ANKRD13D SHISA3 LIN7C HTRA2 PRPH SLC6A19 NID2 ISL2 LPA TRAPPC4 APCDD1 ZNF514 ADCY5 SYBU FHAD1 NLRP7 SLC20A1 AGBL3 MLLT6 B3GNT7 RRAD ADPRHL1 NSG1 IBTK EAF1 UROC1 SLITRK2 INSM1 FBP1 ZNF438 E2F3 MEGF10 NIBAN1 PDGFC FOXO1 ANKRD7 ELAVL2 AGMO NDUFAF1 MKI67 KALRN SPCS3 H2BC17 PCNX2 UFM1 VAX2 ASB10 SPRY1 ZDBF2 CAPSL C6orf62 PAM BARHL2 H2BC9 SERPINA11 RPL10L GPR26 SLC46A3 NAA38 KCTD14 GLT6D1 MPPED2 GTF2A1 USP49 CNIH2 LONP1 ZAR1 MVP SDF2 LRRC20 CLEC4M EMC1 FOXE1 ASCL2 SLC2A6 GALR1 LRRIQ1 TRA2A C1orf159 SMCO2 C21orf91 KATNAL2 B3GALT4 DDX27 EPS8L1 ADAMTSL3 AIRIM NXPH2 ASIC3 CHN1 KHNYN LMTK2 UTS2R LUZP1 RIPOR3 ADAMTS5 H3C4 ARHGAP6 GLIS1 STAR PPCDC SPDL1 TMEM126A OTOG FAM78B CSMD1 IRF2 KRT4 ANKRD13C WDR83 CD8A CCL23 SGIP1 TMEM74B LILRB4 ATP11C AJM1 PIGM EMC7 HELQ TMEM266 XKR6 MRPL44 COX7A1 CRMP1 CBLN1 PNPLA4 SULF2 ZSCAN23 MYOM2 CCR6 GNA14 FOXC2 AP1S2 SLC44A5 IRX4 SFT2D1 AGRP SEMA6D FUT4 ALCAM NABP1 KIAA1549 PLEKHD1 TRMT10B TFF2 PDE6G SLITRK1 CTBP1 TGFB1I1 RHOQ SVIP SH3GL2 DSCAML1 ING2 GNG11 PTHLH RFLNB CACHD1 PPP1R3G DPY19L1 POU3F4 NUP54 ACTC1 OR2A12 TYR INS TRABD NINJ2 THUMPD3 SIX2 HS3ST3A1 ARHGEF11 FOXF2 KIF5B PURB TNFSF13 ACSM2B FOSL2 RBFOX3 MT1HL1 CCND2 TCF20 DTD1 SLC38A8 SLC8A3 CUL9 NEIL3 SUCLA2 CHST3 ZNF507 AFF3 ALX1 SNTG2 SLC3A2 APOOL TMSB10 TBX4 TPSG1 LGALS3 GLI2 PIGZ ALDH5A1 SYNE1 GTF2A1L TDRD9 EXOC3L1 STAT4 CYTH1 IL16 ATP6V0E2 CCDC171 IFI44L ZNF619 COPS5 PRSS53 CDH3 FAM162B HSPA1B TOMM70 ARRDC4 ABCC4 RAET1E OSTF1 CYP26B1 TMC1 TOX3 FXYD3 TBX22 ACSBG1 BEND3 GABRB1 CCL5 SUSD4 PCDH20 MAPK8IP2 NOP58 BCO1 TNK2 PSD4 C19orf18 TAGLN3 ZIC5 ZIC2 BCAT1 ALOX15B ADAM33 FAM43A MASP1 ITIH1 STK39 CIB4 NYAP1 ASGR2 SKA2 ERCC3 MYO1F PLEKHA5 ITSN2 ZNF816 NR2F2 SPINK4 PIANP ATXN7L1 RXRB ZFP36L2 PFKP RPL30 LGALS7B ADAT2 CNKSR3 ARMC3 DYNC2I1 RAMP3 FNDC3A TWIST2 H3-5 DDX55 SCARB1 ARMH3 ELOB XPNPEP2 DNAJC30 FANCC NMRK1 FHDC1 PUM3 HPCAL1 CNR1 NPAS3 SV2A TMEM119 NPHP4 SURF2 KLK9 AMIGO1 MAPK10 PRLHR PON3 EN1 IGF1R C1orf35 MFSD6 NAP1L2 LYSMD3 TMEM221 H2BC26 WDR41 PLAC1 CARMIL2 PUDP AKR1C4 RAB31 USP17L7 FOXD2 ITGB7 FOXA2 CTSC SLC66A1 EXOC1 MTERF2 MFSD2B GPAA1 SLC25A18 H4C13 CSRNP2 NBEA ZNF547 OFD1 TH MCMBP TTC29 CINP RETSAT CCDC184 RNF2 CCKAR PLPP6 OTOR TTC23 ABTB1 NOCT COX20 HHIPL2 GAB1 RBM15B GRIN3A IYD CYB5B GPA33 OR52N5 GPRC5A ANKRD1 ASTN2 SCT BANP SALL3 EDAR CADM1 PHACTR3 KIF4A H3C6 CARD14 STEEP1 BTNL9 CTCFL RTL8B SERP2 ANOS1 FRA10AC1 ALDH3A2 EHD2 WIPI2 WFDC1 FH SMCO4 AKIRIN2 TBL1Y FGF19 PRTFDC1 CEBPB XAF1 ARHGEF25 PTH1R TRAPPC3 FOXD4L4 SZT2 HTR3E NGB ACTL6B KLHDC7A FAM78A ARHGAP26 FZD1 SPATA31A7 LPAR3 CPNE5 CKMT1B STRA8 CELF3 ERVMER34-1 BRAF C7orf33 MAN1A1 FAM43B NEUROD6 SLC24A2 ARHGAP11A RBM22 PCDHGA3 DUSP21 NLGN4X RFPL1 KMT5C ZNF708 ADAMTS7 OST4 TFAM HUNK SYNE3 SYT3 GRIN2B IPO4 PPIAL4E SPATA31D3 ALOX5 ARL6IP4 LMAN1 TMX3 MYOF ZNF57 GPR88 TULP1 SGCA TLR4 RIPPLY2 PPP2R2D MBNL2 KCNE2 TMED3 NCCRP1 NRROS ZNF365 TLR2 HSD17B13 SYT6 ACAD8 WNT8B KCNU1 CCDC116 PXK TFF3 SGMS2 HNRNPH1 OPN5 PTPRR PDE8A PDLIM7 WNT7A ABL1 LRRC37A2 YPEL4 TMEM200B CSAG3 WDHD1 LPIN1 AOC1 MS4A14 ZNF682 TENM3 CDH11 CCDC198 COX10 GALNT12 TUBGCP6 KIAA1328 LSM14A HMX2 RAVER1 PCIF1 ATXN1L ESX1 STMN4 CYRIA ZNF142 EPM2AIP1 PIERCE2 C5AR1 ARHGDIG GFRA1 FAM151A SLITRK5 BMP2 CYP27C1 AK7 PRLR FAM199X USP51 ACAD9 RAB44 PLEKHA7 SLC29A4 SLC9A9 PXT1 TFEB SLC35D1 TBX3 ERBB4 CTC1 PIGP BTD ASNSD1 GLTPD2 HDGF GLB1L2 SPINDOC KANSL1 TUSC3 CCDC102A LPGAT1 ANKRD23 GNE TRIM55 LRRN2 GPR85 EMC2 KDR FBLN1 SIGLEC16 TAF9B SKIDA1 KCNK9 GUCA1B PASK SMAD9 LCNL1 TRIAP1 ATP1B3 KCNC4 CCDC57 GRHL2 RNF125 BNIP3L BAIAP2L1 IRF2BPL RTL1 GDPD2 TBC1D9 CCIN PRMT6 ARID3A XRCC3 PDPK1 ATP5F1C EXOG MOXD1 TGFB2 TAF3 EFNA5 ISCA1 REM2 CNDP1 PALM3 ZNF641 ZNF217 HPX NKG7 TBCA ENPP6 RANBP10 SLC5A11 COMMD3-BMI1 RAB39A EPHA4 HRH2 RFNG HAAO MAP3K20 LRRC66 OR2T33 EPRS1 TBL1X ACVR2A TTLL2 COL9A2 ACVR1 LMTK1 LYPD6 FOXS1 C2orf76 KIF2A PHLDB2 DDX6 ADRA2B JAKMIP2 SH3BGRL2 RBM24 NUDT1 FRAS1 GRIA2 ARL6 MYO16 FOXQ1 CITED1 GPR174 ASCC2 TSNAX OXGR1 XKR5 CDS1 CDH2 LEP CFAP418 UFSP2 MAD2L1 THBS4 LRRC1 H2AC14 P2RY6 NTRK1 DNAH14 PDCD1 PPFIA4 SOX1 UGT2B7 OLIG3 GUCY1A2 MATCAP2 TMSB4Y LECT2 RPL7A SHOC1 IER5 RAPGEFL1 TIAM2 RETN PAX5 HOXA7 MDGA2 PTPRO CD22 CIRBP TNRC18 ARID1B IL26 SERINC1 TBCCD1 SPTSSA STARD6 APOL3 FIGN STXBP3 SP8 MEA1 CLVS1 ZNF165 SGCD EBF3 ACADSB APLNR HIGD2B SUCLG2 FASTKD1 SLC35F1 ARV1 ZDHHC15 RSPO4 SETD7 TRAM1L1 RMDN3 TMEM229A BMI1 NPL TGFB3 NUP107 CLDN23 CDH7 ATXN2 SLC32A1 C4orf51 NUTM2E SF3B5 TNIP3 RET CRABP1 CDH8 FERMT1 SLC25A4 SST EXOSC1 PGM5 CEACAM5 DGUOK NPBWR1 FNDC10 ATP9A ABCC9 PTPN5 SRD5A2 ZNF337 ZCCHC10 CTPS2 VEPH1 LUZP4 SSBP2 AMY1C PABPC4L TXK TMPRSS4 AMN1 INSL4 RGS3 FGF9 RTN4IP1 NPSR1 NAA40 FGG ACOT6 ZNF678 NOC4L TMPRSS15 KLHL9 ZMYND19 BICRA CTSD NRN1 TPTE OSBP2 GSE1 ADARB2 YDJC LGALS2 TTC33 TPBG PLXNC1 PARP16 LCA5 GATA4 TTC1 CALM1 TSHZ1 EHD3 WDR82 ACE PTS ABCB10 LIPH FNDC11 ZBTB7A LALBA ZZZ3 NME1-NME2 HPSE2 PAIP2B FEZ1 PRRX1 MRPL55 MMACHC TBCD FKBP11 LYAR SGCZ TFCP2L1 FAM110B MCM8 MINPP1 ANKRD36C UTP14A KCNA3 AS3MT WWC2 CSE1L DPRX RAB33A LCAT CIMIP2B RTTN SLC10A2 ALDOB SHANK3 CPLX1 LINGO1 C4BPA IL1RAPL2 SPATA31H1 LAMTOR2 GOLGA6L2 DOK6 TF PHEX COL13A1 FGFBP3 POU4F2 CCDC69 USP9Y TRIM7 GDF6 WASHC5 SH3BGRL TTK RND2 GSC SLC1A2 BAMBI BBIP1 PTGER4 IRF8 PI4K2A LRRC38 ABCG2 SUB1 SAMD4A CCDC102B C1orf116 NEGR1 GAPT SLC24A3 SAMSN1 SLC38A2 PCDH7 INTS2 CTSV DCAF8 FAM151B CAMSAP2 SCIN CAVIN3 KBTBD13 PKD2 CNTNAP3B H2AZ2 FAM193B TMEM158 DCUN1D5 SMIM1 TTC38 PTBP2 ZNF81 PRDM6 DSG2 SALL1 DEPDC7 ZNF660 SLC45A2 COL4A4 CTSW FBXO44 POFUT2 DBX2 ARL4C FZD8 KCNK16 H3-7 TMT1A RIPPLY3 HPCAL4 ZSCAN9 EMX1 NUDT6 GRM2 ACOX2 TEX28 NXT1 LRFN5 TMEM178B CFAP36 EGR1 NOL6 NPS MIEF1 RNF183 SYT2 BLOC1S4 LSM6 KAZN ARL14 DPCD SLFNL1 LUZP2 GC FBXO10 ANKRD30B VLDLR LRRC37A SYDE2 TMEM220 CD34 TNRC6A FAM194C DTHD1 TMEM238L PCDHGA10 KCNJ15 LY6H TMEM156 FAXC OVOL2 RPS18 ADAP1 PTGR3 PLSCR3 MAP3K1 PODN MOB3A ZBTB7C MYBPC2 FADD SLC39A4 MPZL2 VWA2 ABCC6 SPATA24 SAMD13 HLX TRABD2B GAD2 CORT KIF4B PRSS16 SRF SLC6A15 CLEC18A ENPP3 FGF8 NAT8 LYN CLDND1 MARCHF8 MST1R PHF11 INHBA PPARGC1A CWH43 LRRC2 ASAH2 THAP4 LIN9 TRHDE MAF CPZ ICAM2 BICDL1 KLF5 SMYD3 CIP2A ATP6V1A PTN KATNBL1 ACTG1 TCEA1 NADK CMTR1 ITGAV FSIP2 ZNF710 SLC49A3 MANEA ESCO1 SAMD9L NR1H4 PLG ECHDC1 TUBA3E RDH14 POLM PYGB DDX11 CA10 FUT7 SEL1L3 PROKR2 PCDHGB1 TTI1 FGFRL1 RTL10 EGR2 COLEC11 TRPC4 SOX17 C11orf58 LSG1 PTPRN2 C1orf216 CSNK2B CP HSD17B3 EREG IL23R TAFA5 RECQL4 MSMO1 PTCHD4 CTNND1 RNGTT ODF2L IRX3 FOS SHROOM2 DCAF7 STK31 PROSER1 VTCN1 TMEM268 HEBP1 SMPDL3A TRIM33 SLC26A6 RUNX2 ZSCAN1 TUSC1 CDK18 CYP3A43 LIMS2 CEP83 BMPER LINGO2 PCDH18 GET4 GATD3 THNSL2 CHD2 DCLK2 ATP4B NELL1 PKP2 ANKRD9 C13orf42 CYP3A7 MMS22L TCEAL4 PTGER2 GTF2F2 IGSF9B UPP1 TAF1D SLC2A7 SMOC2 ESRP1 TRIM17 PPARA BCL11A ELOVL4 MIDN IGFL4 RAB7A PPWD1 PSMG1 AFDN NDUFC1 FAM135B ATOH1 CCNB1IP1 TEKT4 STAG3 DPT GPR149 NEBL CIMIP1 NFIA RPS4Y1 KLHL28 MFSD1 SLC16A8 H2AC25 TEX26 CFAP53 GCH1 HK2 MRPS27 F3 FITM1 STEAP3 GNAT3 OPRD1 FAM117A CMSS1 RIT2 ERMARD ABO GJA8 ELOC SIRPA SLC19A3 SERPINA1 ZMYM3 GPR45 PAX2 NPB LIMD2 TCEANC2 GINS3 TAS2R14 MYO1B RFTN2 ZCCHC24 NDUFAF2 SGMS1 ZNF383 PLLP SNAPC4 C10orf71 ZCCHC3 PKHD1L1 NLGN1 LIPG ENTHD1 CENPVL3 GP9 TMEM165 ZNHIT6 DORIP1 H2BC14 ADRA2A NDUFC2 ARSJ ACTA2 PARD6A CUL1 C17orf100 KRT39 FTCD SRSF8 TSTD1 HS3ST3B1 PDZK1 MUC4 TMEM178A KCNIP1 SYN1 SRY KAZALD1 CXXC4 PEG10 HNRNPA2B1 ANKRD26 FAM47E-STBD1 BARX2 SLC38A1 MAB21L2 DUSP19 DMGDH IL15RA ASH2L HAGH BTG2 NELL2 FOXD4L3 IGSF23 MATN2 ZNF134 RPAP3 PCDHB2 TFAP2E ARX MAPT CKM ZNF492 CCL22 WASHC2A STING1 ATG2B KDM5D MSX1 DCPS MARCHF1 MUC13 DRD4 ASB4 ATP10D ZBTB32 COA7 ZNF213 CDRT4 EXOSC3 DHRS9 GRID2 LMNB1 MYC BMP4 FRMD1 KCTD4 F2R TMEM106A SLC11A1 ZNF571 TMEM14C RASD1 BRPF3 ZFP3 MAX GNPDA1 STON2 LRR1 FOXK1 VPREB3 NRG1 PTGDR ENGASE PRR7 H2BC11 MACROH2A1 BAIAP3 HJV IRX1 PLCB1 MAPK1 GATA5 MAPK8IP3 CEP170B CLDN18 PSIP1 LNPK CPA6 CHSY1 LAMA4 BPGM KLRB1 FDFT1 POLH PCBP3 CACNB2 GOLGA6L9 LRCOL1 CDHR5 ANXA9 RAB38 UEVLD SH2D7 OSCP1 SLC35D3 GPR171 SLC38A10 KBTBD12 LSM1 ARHGAP30 ELK1 C1QTNF12 LAP3 ABHD15 ANK1 MUC6 MYT1L EPHX4 NAF1 FAAH2 NNMT ZNF138 EYA1 PRRC1 CSGALNACT1 DIABLO JPH2 KCNJ6 PDE6B INSIG2 SCD5 CLTA ASXL1 RHNO1 MYO7B FBXO3 CDKN2B POMT2 FBXL2 HGFAC CAMK2D NKD1 TMEM234 NXNL2 SH2D4A GSTT1 SENP3 SPAG4 ARHGAP9 HIVEP1 SHISA8 ZNF181 LMO7 STC2 XPA ST3GAL1 MROH9 UTP3 OR2T8 GALNT17 PELI3 PGR RPL19 GPR137C RSPO3 PLXDC2 GDF5 VPS8 OSM PCSK1N NMUR2 DRAP1 SDK2 ZYX NTN4 CA14 SAMD11 OPTN CYP11B1 ARF6 KLHL1 RPF1 EEF1AKMT1 CDH4 PARP15 ZNF254 LOX PLAT ATP10A RNASE13 CSF1 CNIH4 ANGPT1 IKZF1 FAM9A ELAPOR1 KRT17 LPO SLC35E2B ZRANB1 CDK17 SLC35A2 HPCA NDUFA1 PLAC8 SCG3 LDHC GUCY2C ZNF662 PCDHA7 IFT43 EDARADD RAB35 ZDHHC16 DQX1 VWA3B MAPK7 WBP1 MYOM3 YES1 SLC6A5 COL23A1 HSPB9 HTR1F POLR2D NKD2 ADRA2C SMO GPR32 CCL25 SLC26A1 TARBP1 DOLPP1 C6orf163 FOXN4 PROC CHKA TACSTD2 LRRC4B PDYN CHRNB2 HLA-DQA1 HIRA MCRIP2 AJAP1 PDE5A ADD2 IFI16 TENT5D C8B CBLB TNS3 PAPSS2 SPATA31C1 NARF NDUFB8 CCM2L OCM CENPM CHMP2B TKTL1 RFC2 SAP30 PGAM5 WNT4 RASGEF1B SLC16A12 RGS9BP HSPA4L KRT27 MCCC1 KRT71 SLC17A9 DTNBP1 DNTTIP2 TONSL SVEP1 C8G PNMA6A COL20A1 GNLY PHETA1 COX6B2 WWC1 RBM28 PIP5K1B LRIT3 IZUMO3 F7 CD86 C4orf33 RP1L1 OCIAD2 ETS1 TSPAN10 CCDC172 SLC18A3 TMEM41A APOB PLEC RASEF SLC52A2 CHST6 SOX3 RGS17 TCIM ADGRG6 PRRG4 CLC ST3GAL5 MAGEF1 MYO7A CPSF2 SCEL MYH7 NHLH2 SLC26A7 H2BC13 NDFIP2 EPHA3 IL38 GNL1 TKTL2 AQP4 ACO1 ARHGAP32 FUT2 KCNB2 LRRC31 FAM149A PELI2 NTSR2 LENEP LBR TEKT1 SKOR2 RAPGEF5 NOA1 UTF1 ACTG2 NR2F1 DACH1 PTGER1 MVK CUX2 RNF220 GPR35 OR10G8 TEX29 COMT C1QL3 MAPKAPK2 PIM1 TVP23B CNTLN RPAP1 MEIS2 PCDHB5 CACNA2D3 CUL2 SLC30A10 UNC80 LRRC14 SBF1 RAB2A CNTN2 SETSIP HOXD12 UNC93A AOAH FAM234B PSMC1 ZC3HAV1L SUV39H1 SH3BP5L NOP10 PCDHB14 PJVK DLX4 GPR37 UNC13C GPR68 CAPN13 ZNF469 SAMD1 DOCK3 BARX1 RAD54L2 ALX4 MTARC1 PTCHD1 PLK5 FHIP1A UCHL1 PGRMC2 CHCHD10 RNF115 RRM2 INPP5A ISL1 CTSF WNT5B ELOVL3 CD302 ACER2 WNT3 H4C8 CLMP PRR23B MOBP NTRK3 SAMD10 PWWP2B VSX2 ADPGK TRPM4 APOL6 SNX2 POU6F1 SEC23A BRSK2 NKX1-1 BET1L DNAJC21 AMZ2 GOLGA8R MIB2 ANAPC2 ADAMTS8 ZNF25 PLEKHA2 KCNS1 MSI1 NALF1 MYO18B MED21 TGFBR2 TIGIT ADAM21 FDX1 KCNA4 MAS1L TBX15 METRN LELP1 XTBD1 RIC1 CASP8AP2 RPGRIP1 DENND2C WNT6 SPINK1 MOSPD3 PRDM2 TMEM185B SMIM26 SHH CCT2 PTPRCAP MARCHF4 RANBP6 SIX1 INF2 ADAMTS9 SERTAD4 ZNF556 SLITRK6 TRIM43B SCAPER PARPBP ATE1 TUBB6 AGAP3 LYPD5 PHYKPL DISP1 PIR ATPAF2 COL19A1 CCDC81 GPR132 PCDHB6 VCX3A ALB IGDCC3 PDC CMTM7 KLC2 COBLL1 ARHGAP22 NUP35 DYNLRB2 ZFHX3 LAYN LRRC28 TBC1D4 PLPP3 SCAND1 KIR2DS4 SPRY2 TRMT11 SEMA5B LY86 KCNS3 KLF9 SUGT1 ASL GABRA5 TBX20 SCTR POU3F3 JMJD8 SLC30A6 SLC11A2 MMP23B GAL3ST2 FBXL7 QKI PNP MUSK KCNJ2 CD83 KCNK10 KCNB1 AFG2A STAT2 SLC10A1 STIMATE-MUSTN1 TBX1 C8orf48 KRTAP5-9 PDGFA PRP4K GRN TRMT9B CD274 PPP6R2 LAGE3 DSCC1 DCLK1 SFRP2 SOAT1 TMEM45B EIF5A2 ZNF396 SGK3 GDAP1 KBTBD6 NR5A1 UBQLN2 ZFP41 PDE3B RHOJ KLK15 HS3ST6 BTBD19 STARD5 ADRB2 ADAM8 DAO IFNA2 FABP1 FAM124A AFG3L2 PPDPF NDUFA3 ULK1 XPO4 S100A4 TCF7 VASH1 ADISSP HS6ST3 PTF1A USP17L3 DNAJC25-GNG10 TMEM150A TRPC3 JUN FMO3 GPR19 CIDEA GALNT2 MAB21L1 KCNN2 ST6GALNAC1 HLA-DOB SH2D3A ECT2 WDFY1 APH1A MSL1 TRPV4 MSX2 ZNF804A FOXB2 LRMDA CA1 MNS1 SIK2 ONECUT3 LAPTM4B GRIA1 KCNMB4 CFAP410 CLN8 CIMIP2A CORIN TSEN54 PPP1R14C NHLRC2 RTL4 GRID2IP ATP6V1C1 SYP SIPA1 HTR4 ASGR1 DNER MB HAO2 HSP90AB1 DPP6 C19orf12 LRRC3 LRRC61 NAA10 FBXL22 DISP3 PXDN TSPYL5 TSPAN1 KIF26A ZWINT SEMA6B MASP2 PHF14 HRG PDK3 NUDT7 FOXC1 FREM3 ZNF343 SCARA5 CGNL1 CLIC4 ITLN1 MID1IP1 FLRT2 NOTUM GLI3 KIF26B HMGN3 PROB1 DENND10 CBLN3 TAPBP ARHGAP1 CEP44 KNCN BATF3 E2F7 GPHN RHOT1 KLHDC4 PMS2 FLT1 KAT2B PEX2 TIMP3 AURKAIP1 RMDN2 EIF3I CNTN4 DIDO1 NPFFR1 SRC STIL SCUBE3 PAH TSHZ3 NCALD WDR77 SMYD1 ERFE DPF3 TRIM10 ODAD1 ZNF680 TREML1 EPHA6 BAAT SELENOS CYYR1 RASL12 DNALI1 EPHB3 TMEM151B LIN28B KCTD17 LAT2 ETV5 H6PD MTUS2 HOXC4 CA5A PERP KIN ABTB2 REL CNBP DNAJC1 CNTN6 DIPK2A NSMCE4A PDSS2 PRDX1 MLN MAML1 TBC1D30 NXPH1 KATNAL1 KLK7 FOXP4 TBC1D32 ZHX3 NFIB ADGRA3 MAN2A1 TMC4 DDX1 RBBP4 METTL1 GLYATL2 CD55 MRPS23 NYAP2 CGREF1 TSPAN11 EVA1C ZDHHC14 PEG3 KCTD12 FECH AMER2 FLYWCH1 MLF1 PDE4A BMS1 CYTL1 CASZ1 TMTC2 PRL ENSA ABI3 XYLT2 DCT PFKL SCARA3 PLBD2 SAMD5 PRAMEF14 TMEM121 PTK2B RIPK2 CTSK UBASH3A CTNNA3 ARHGAP8 GRP RPRD1B ALAS2 ADAM12 LCE1F VPS26C FAM170B EVA1A TTC16 SOX21 WNT11 CDC26 FGFR3 PCDH17 TNNI3K PALM LRFN2 OR5A1 CCDC154 DCHS2 AGTPBP1 CACNG4 RBBP5 LCN6 RPL22L1 TAFA2 HLA-A VMO1 CHRM4 LMLN ATAD2 TBATA CHSY3 LEPR DUSP5 DTYMK RAB13 PYGO1 CKS1B INSC NKAIN2 WDR81 NR4A2 LPCAT1 SYNJ2 ELK3 CACNA1H TUNAR GPC6 BORCS6 DAXX HRH3 EAF2 TRPM5 CCDC89 ZNF334 GREM1 VWA3A ANKRD2 C1QTNF4 STXBP1 ARHGEF10 HPS1 SOBP NR3C2 TMEM240 RTN4RL2 KPNA2 LYPLAL1 LSS NDUFS6 NRCAM GOT2 GCHFR MAGEL2 B3GNT2 SLC2A4 NTN1 CRYBB2 LYZL1 RIF1 HMGCS2 SLC37A1 EIPR1 ANAPC1 ARRDC3 FABP3 GLRA3 CUX1 CST9L DSCAM AIFM1 HPS4 TRIM54 CD248 DDHD1 LRRC24 DRAXIN SEPTIN1 SH3BP4 RFX3 CCDC28A KIAA0408 PRUNE2 GPR20 TAS2R4 RAB25 PARP1 HNF4G POU4F1 ARSL CXCL5 FOXF1 ZNF354B RPP30 KLHL14 LTK CFAP184 UFC1 WDR45 ADGRG2 CELF4 C2orf81 DDR2 SLC24A4 PDE1B MARCHF3 ADAMTSL1 H2AC8 DZIP1L PRKCZ SHOC2 PDCL2 GFPT2 SSC5D BCORL1 SLC9A2 MXRA8 GPAT4 LKAAEAR1 ITPRIPL1 USP27X ZNF398 STK32B RAB32 TSPAN9 NEK5 USP39 XPNPEP3 NOVA2 MIP PMEPA1 SMYD2 KLK3 GTSE1 HHAT ANKRD53 GFAP PRMT2 RCC1L THBD PLBD1 BICD2 ACOT2 TRIM71 SLC25A37 PAX1 CDK16 SIRT5 CCDC93 MOB3B OOSP2 SCFD1 CTAG2 NDFIP1 SMIM24 B3GAT2 PLXNA4 SACK1F SLC17A6 CLEC14A OR8B8 ACOX3 IL1R2 AKR1C1 WASHC3 SLC30A5 CTNS PCDHGC4 CYLD MXI1 SLC7A7 NAIP ASB16 TSPEAR MIS18A LPAR1 ACSS3 ANAPC15 SLC15A1 PGF TBX18 H1-2 AIG1 PIGX CDC42EP4 THBS1 SLC22A15 TLNRD1 MSR1 HUS1B DYNLT2B FAM131B STOM SNRNP70 KLHL32 CCDC87
